Paper: PMC5308671
Source: Rummagene, which extracts columns of genes from supplementary tables. Genes are given as human symbols even where the study used another organism, and not in the table's order.

Column: oncotarget-07-61544-s002.docx-0-SAC
Caption: samples and identified several potential interactions with significant p-values (FDR < 0.05; Figure 5A; **Supplementary Table S3**)
Genes (20): ZW10, PLK4, PLK1, NDC80, FZR1, MAD2L1, MAD1L1, BUB1B, TTK, AURKA, CDC20, CENPE, AURKB, BUB3, KNTC1, CCNB1, BUB1, CCNB2, ZWILCH, PTTG1

Column: oncotarget-07-61544-s002.docx-0-PP2A
Caption: samples and identified several potential interactions with significant p-values (FDR < 0.05; Figure 5A; **Supplementary Table S3**)
Genes (19): PPP2R5D, PPP2R2D, PPP2R3B, PPP2R3A, PPP2R5E, STRN, PPP2R3C, PPP2R1B, PPP2R5B, PPP2R5C, PPP2R5A, PPP2R2A, PPP2R2B, PPP2R1A, PPP2CB, PPP2CA, PPP2R2C, PTPA, STRN3
